Paper: PMC9819725
Gene lists read by software from the paper's tables and supplementary files (Rummagene). Names were converted to human gene symbols, whatever the organism studied; row order is not kept.

Column: ijerph-20-00441.nxml--Nearest_Gene
Caption: links with many key neurotransmitter receptors of both the adult and developing brain including (**Table 9**)  Epigenomic Data for Key Synaptic EWAS Hits, Data from Schrott [86]ENSG00000152578ENSG00000163873ENSG00000183454ENSG00000152208ENSG00000196277ENSG00000151834ENSG00000163288ENSG00000147246ENSG00000184845ENSG00000109576ENSG00000231154-ENSG00000180914ENSG00000226693ENSG00000169760
Genes (12): AADAT, DRD1, GABRA2, GABRB1, GRIA4, GRID2, GRIK3, GRIN2A, GRM7, HTR2C, NLGN1, OXTR
